Paper: PMC5056976
Gene lists read by software from the paper's tables and supplementary files (Rummagene). Names were converted to human gene symbols, whatever the organism studied; row order is not kept.

Column: bcj201686a.nxml--Gene_symbol
Caption: periostin (POSTIN), fibulins (FBLN2 and FBLN5) and secreted frizzled-related protein 4 (SFRP4), were overexpressed (**Table 1**)  Overexpressed genes of BM stromal cells from MM patients with different clinical characteristicsMM with bone diseaseCOL4A4SEMA3CVCAM1SEPT11PPFIBP2POSTNFBLN2SERPING1FBLN5FNIP2ITGBL1SLIT3MFAP4LEPRSFRP4MM with renal impairmentNPTX1RGS17SLC16A6STEAP1UBE2E3
Genes (20): COL4A4, FBLN2, FBLN5, FNIP2, ITGBL1, LEPR, MFAP4, NPTX1, POSTN, PPFIBP2, RGS17, SEMA3C, SEPTIN11, SERPING1, SFRP4, SLC16A6, SLIT3, STEAP1, UBE2E3, VCAM1
